Source: Rummagene, which extracts columns of genes from supplementary tables. Genes are given as human symbols even where the study used another organism, and not in the table's order.

Genes (188): ELOC, CSF1, RAB3IL1, SRC, UQCR11, MS4A4A, SLC6A12, LILRB4, VPS33A, CCL18, CYP19A1, CYBB, SLAMF8, USP14, ATP6V1D, AGPS, WTAP, NCAPH, MT2A, SLC49A3, PDCL, NDUFAF1, KCNJ1, HAMP, SCAMP2, MRPL12, COX5B, DOT1L, HK3, CIAO1, ARHGEF11, SIGLEC7, IL10, TFRC, PKD2L1, ARL8B, CD300C, CMKLR1, CCL24, C1QA, TMX1, PHLDB1, SIGLEC9, TPP1, ADO, DNAJC13, VSIG4, DAGLA, C1QB, HEXB, ATOX1, OTUD4, BCKDK, MMP19, ADRA2B, ANXA2, CD48, MSR1, TBC1D16, RNH1, PLEKHB2, PTGIR, CYFIP1, TRIP4, ATP6V1E1, GP1BA, ATP6V1A, C3AR1, TIE1, WSB2, CD84, SIGLEC1, IL17RA, RELA, MYOZ1, FOLR2, WDR11, S100A11, CLCN7, COQ2, LONP1, AP1M2, SPG21, SNX3, RRP1, SDS, CCR1, ADCK2, CD80, CCL22, ACTR3, FPR2, CYC1, HDHD5, PTPRA, PRDX1, DNASE2B, ATP6V1H, FTL, STX12, FPR3, ITGB1BP1, NRBP1, FDX1, CSF1R, LAIR1, CCL19, LAMP1, AFG3L2, CHIT1, MRS2, CD163, ACP2, UTP3, MYO7A, IL12B, S1PR2, FKBP15, CALR, KCNJ5, NECAP2, OGFR, GPD1, ALCAM, IFNAR1, ABCD1, ABI1, BLVRA, FANCE, SLC11A1, LONRF3, CD63, DLAT, KCNK13, MYOF, ABTB2, SLC1A2, CLPB, TSPO, KIFC3, CCL1, CLTC, LILRB1, TMEM70, MYH11, ZC3H15, EXOC5, SPR, CORO7, TREM2, MAPK13, TFEC, CLEC4E, ATP6V1F, NDUFS2, HAUS2, MRPL40, P2RX7, LIMD2, ZMPSTE24, MYBPH, CCL7, GLRX2, BCAP31, ADCY3, NARS1, FCER1G, STIP1, ITGAE, HYAL2, FAM32A, ACTR2, HSPB7, SLC25A24, CCL8, ADAMDEC1, VIM, ATP6V0C, TDRD7, SLC66A1, IGSF6, CCDC47, CXCL9, TMEM33, SLC31A1, EMILIN1, STX4, MARCO
Column: 41598_2020_73624_MOESM1_ESM.docx-0-Gene_Name
Caption: of 188 and 159 genes respectively, as reported by Aran et al.27 (Supplementary Table **S1**)  Supplementary Information

Genes (159): BCAP31, SLAMF8, OSBPL11, PLEKHM2, SNX2, KCNJ5, ATP6V0D1, ADAMDEC1, ZNF219, NCKAP1L, ACSM5, EXOC1, P2RX7, XPNPEP2, AP1B1, VPS35, NCAPH, PDE1B, LILRB4, STX18, ATP2A2, MYO15A, HEXA, ATP6V1D, EFR3A, CDS2, UCP3, ARMH3, STX4, ANXA11, ARHGEF11, PABPC4, ALK, SDCBP, PDCD6IP, MTMR14, FLT1, GLB1, LILRA2, IFNAR1, ITGAX, UNC50, NAGPA, ADCY3, PICK1, MS4A4A, DHX57, ADRA2B, LONRF3, KCNK13, DNASE1L3, ABCD1, FGR, AGGF1, ZCCHC4, ATP6V0A1, CD81, USF2, IARS2, NFS1, GSTO1, RIN2, CCDC85C, CD52, SLC31A1, ARSB, UBXN6, TFEC, ANGPT4, IPPK, CYFIP1, FDX1, PEX19, BAIAP2, VTI1B, TAF10, SPG21, ANKFY1, S100A6, SNX5, MMP19, CD63, HS3ST2, MYO9B, HSPH1, TMEM9B, SDS, LAIR1, SLC38A7, MARCO, FKBP15, BTBD1, VPS53, SLC25A24, GORASP1, FTL, KCTD5, GABARAP, TSPO, HPS1, GPD1, HADHB, TNFSF14, GUCA1A, POGK, TREM2, SMG5, NDUFB1, SNAPC2, SLC66A1, TMED5, CLCN7, SLC9A6, MSR1, ZC3H3, KCNJ1, TPP1, CANX, MRM1, SNX1, SLC25A46, NPR1, WASHC5, GGA1, HEXB, LAMP1, TMEM184C, SLC39A1, VPS35L, HAMP, NOP10, ALDH9A1, CARD14, FH, WDFY3, CERT1, ALG9, MYOZ1, AQP8, CEPT1, ACP2, TBC1D9B, DNASE2B, UGP2, MFN1, ATP6V1C1, AKR7A2, SNX3, ELK1, COMMD9, SLC6A7, TMEM70, VSIG4, OS9, CAMP, SCAMP2, CCDC88A, ARFGEF2, SLC6A12
Column: 41598_2020_73624_MOESM1_ESM.docx-1-Gene_Name
Caption: of 188 and 159 genes respectively, as reported by Aran et al.27 (Supplementary Table **S1**)  Supplementary Information

Paper: PMC7538579
